Gene lists read by software from the paper's tables and supplementary files (Rummagene). Names were converted to human gene symbols, whatever the organism studied; row order is not kept.

Genes (9): E2F1, JAZF1, MAZ, MEF2A, POU6F1, SMAD1, SMAD3, TF, UHMK1
Column: IPHB_63_2505443.nxml-Table_1-A

Genes (9): CEBPA, CHURC1, FOS, HNF4A, HNF4G, HOXA13, IKZF2, SRF, TF
Column: IPHB_63_2505443.nxml-Table_2-A

Genes (51): APOL6, BASP1, CCN1, CD36, CDH2, CEMIP, CNN2, COL5A1, DACT1, ELN, FABP4, FAM131B, FLNA, GAS6, GBP4, GPR176, GREM1, GREM2, HMCN1, HMGCS1, ITGA11, ITGB2, KIF18B, LPIN1, LTBP2, MC5R, MEGF6, MEX3B, MRC2, MXRA8, NOG, NUF2, PEG10, PI16, PRKAR2B, PRRX2, PTN, RAB39B, RASSF2, SFRP2, SGK1, SHANK1, SLC6A17, TAGLN, TGFB1I1, THBS1, TIMP1, TPM1, TUBB3, UNC5B, VASN
Column: IPHB_A_2505443_SM2849.xlsx-Table_S2-ensembl_gene_human; IPHB_A_2505443_SM2849.xlsx-Table_S2-Gene_human

Paper: PMC12086905
